Paper: PMC10937737
Source: Rummagene, which extracts columns of genes from supplementary tables. Genes are given as human symbols even where the study used another organism, and not in the table's order.

Column: Table_3.xlsx-Sheet1-ABL1
Genes (411): TYMS, ERG, BRCA1, EPHA7, CTCF, CUX1, KNSTRN, MCL1, FOXP1, UBR5, TSC1, RAC1, PIM1, APC, CHD4, ARID1B, SOCS1, GNAQ, GNA13, MAPK8, MAP3K1, GATA1, CBLC, RB1, RAD51C, IRS2, SNCAIP, NLRP1, INPP4B, TRAF7, PALB2, NBN, KLF4, PIK3CA, CSF1R, CEBPA, FANCC, SDHD, TRRAP, ATRX, TSHR, RBM10, CALR, SH2B3, FGFR2, GATA3, RPL22, FZR1, SMARCE1, SUZ12, BRIP1, MET, CHEK2, STAT3, BRAF, DEK, KRAS, CASP8, GRM8, MDM4, MYCN, PTCH1, CHEK1, PAX8, BTK, EXT2, TSC2, MEN1, ITGA9, IDH1, NCOR1, NPM1, PTPN14, GPC3, EPHB1, ERCC3, SETBP1, KLF6, PML, NSD1, XRCC2, NUP93, AKT2, NKX2-1, BLM, RET, JAK3, TNFRSF14, MLH1, FLT1, BUB1B, SMAD2, POLE, PREX2, POLD1, IDH2, SOS1, AURKC, MYCL, CCNE1, COL2A1, RARA, BMPR1A, TNFAIP3, MITF, REL, PARP1, GRIN2A, ATM, ERCC5, MTOR, DDR2, RAD51D, ARID2, ERBB4, RIT1, PPP6C, XPC, ERBB2, CRLF2, RSF1, ERCC4, PIK3C2B, CCND2, LRP1B, MUTYH, FANCD2, CTNNA1, SMO, BCL11B, HLF, SRC, MAP2K1, EXT1, ACVR1B, RNF43, ERBB3, AMER1, EZH2, DCC, EPHB6, CSF3R, TBX3, BCL2L11, BIRC3, CXCR4, SOX11, NTHL1, FGFR1, TCF3, IL7R, BAP1, EP300, ATP1A1, CD79A, ASXL1, E2F3, USP8, TP53, JUN, FOXO1, SMAD3, FBXW7, CBLB, XPO1, RAD21, FGFR3, DICER1, NFKBIE, SDHB, PTPN11, CBFB, ARID1A, SPEN, PPM1D, SMARCA4, ACVR2A, SMC1A, STAT5B, NUP98, BRCA2, ESR1, TBL1XR1, TCF7L1, CARD11, RUNX1T1, PER1, IKBKB, MAP2K4, BARD1, MYB, NTRK3, BCORL1, IKZF1, PMS1, CDK6, SDHA, PIK3CG, EIF4A2, SMARCB1, MYH11, BCL2, CIC, RPL5, U2AF1, NRAS, MSH2, FLCN, KDM5C, PDGFRA, TYK2, SDHC, SMC3, PIK3CB, IGF2R, XPA, CDKN2B, BCL2L1, PTPRB, CDKN1B, TCF7L2, FANCF, WRN, AKT1, PLCG1, GNA11, RAF1, CCND1, PRKCB, SLIT2, ROS1, FLT4, PLAG1, ATR, NEDD9, SOX2, BCL11A, MED12, IGF2, BCL10, NT5C2, FH, CDH5, CRBN, CBL, EP400, CD79B, RICTOR, CDK12, RPL10, RAD50, NCOA3, FANCA, LTK, FOXO3, EPCAM, MARK1, EPHA3, PTPRD, MMP2, TET2, MPL, FANCG, CDKN2C, GATA2, RASA1, CDKN1A, STK11, FGFR4, PAX5, TAF1, NFKBIA, SETD2, COL1A1, MYC, MLH3, USP9X, IKZF2, NTRK1, DROSHA, NFE2L2, VAV1, DAXX, HNF1A, TET1, KMT2A, ACVR1, ERCC2, SYK, KDM6A, PMS2, GREM1, PRDM1, CDC73, DDX3X, FGF3, DDB2, ALK, SRSF2, HIF1A, CSMD3, MYBBP1A, DNM2, CREBBP, QKI, GNAS, AURKA, CDH1, RHEB, MSH3, TCF12, MARK4, KMT2D, HGF, POT1, RHOA, CHIC2, RUNX1, PAK3, TERT, SBDS, WT1, STAG2, CNOT3, TGFBR2, ELF3, KIT, FANCE, FAS, CTNNB1, MAPK1, ADGRB3, CYLD, JAK1, FUBP1, NOTCH3, CDK4, TIMP3, IRF4, ASNS, PSIP1, SUFU, MSH6, FOXA1, FLT3, TAF1L, FYN, HSPH1, NOTCH2, JAK2, SPOP, MYH9, SOX9, PDGFRB, KMT2C, KCNJ5, KEAP1, PHF6, BIRC7, ABL2, AXIN1, FAT1, ZRSR2, LATS2, ATF1, MAP2K2, LCK, IRF2, RNF213, PIK3R1, SETDB1, TNK2, MYOD1, FBXO11, SGK1, SF3B1, KDR, FOXL2, ECT2L, MDM2, EGFR, PPP2R1A, NF1, BCL6, AKT3, BCOR, TOP1, NF2, ARAF, BCR, DNMT3A, HSP90AB1, PBRM1, HSP90AA1, MYD88, HRAS, IGF1R, NOTCH1, ETS1, CDKN2A, AR, ZNF217, PRKAR1A, ING4, TTF1, PTEN, AXIN2, VHL, SMAD4, ARID5B, LATS1
